Paper: PMC11664911
Source: Rummagene, which extracts columns of genes from supplementary tables. Genes are given as human symbols even where the study used another organism, and not in the table's order.

Column: CBIC-25-e202400620-s001.xlsx-BS3-File_ID; CBIC-25-e202400620-s001.xlsx-20-minutes_o-NBE-File_ID
Genes (6): F5 F8 ATP5PF F7 F3 F2
